Paper: PMC11442501
Gene lists read by software from the paper's tables and supplementary files (Rummagene). Names were converted to human gene symbols, whatever the organism studied; row order is not kept.

Column: 12011_2024_Article_4082.nxml-Table_1-Gene
Genes (8): ATM BRCA1 BRCA2 GAPDH RAD51 XRCC4 XRCC5 XRCC6
